Paper: PMC2749862 (part 2 of 3)
Gene lists read by software from the paper's tables and supplementary files (Rummagene). Names were converted to human gene symbols, whatever the organism studied; row order is not kept.

Column: 1755-8794-2-58-S1.xls-TM-86-Common_to_All_Treatments_1
Genes (1274): AASS, ABAT, ABCA1, ABCA6, ABCA7, ABCC1, ABCC3, ABCD3, ABCG4, ABRACL, ABTB1, ABTB2, ACADS, ACCS, ACOT2, ACP5, ACSL1, ACSS1, ACTA2, ACTR5, ACVR1C, ADAM12, ADAM19, ADAM22, ADAMTS1, ADAMTS12, ADAMTS4, ADAMTS5, ADAMTS6, ADAMTSL1, ADAMTSL4, ADARB1, ADCY3, ADD3, ADGRB2, ADGRG1, ADGRL3, ADH1A, ADH1C, ADHFE1, ADIRF, ADK, ADM, ADRA1B, ADRA2C, ADRB2, AEBP1, AGAP4, AGBL2, AGRN, AHCYL1, AHNAK, AK5, AKAP1, AKAP8L, AKR1C1, AKR1C3, ALCAM, ALDH1A1, ALDH1A3, ALDH2, ALDH4A1, ALDH6A1, ALDH7A1, ALOX5AP, ALS2CL, AMOTL1, AMY1C, ANGPT1, ANGPTL1, ANGPTL4, ANGPTL7, ANK1, ANK3, ANKMY2, ANKRD27, ANKRD35, ANKRD6, ANKRD9, ANKS6, ANKZF1, ANOS1, ANTXR2, ANXA10, ANXA8, AOX1, AP1S2, APBB2, APOBEC3B, APOL3, AQP1, ARHGAP10, ARHGAP20, ARHGAP22, ARHGEF19, ARHGEF26, ARHGEF9, ARL1, ARL4A, ARL4C, ARL4D, ARMC8, ARMC9, ARMCX2, ARMCX6, ARPC1B, ARRDC2, ARSI, ASAP1, ASB1, ASB5, ASB9, ASNS, ASPM, ASPN, ASS1, ASTN2, ATP10A, ATP1B1, AVIL, B3GALNT1, BAG3, BAHCC1, BARD1, BCAP29, BCL2L1, BCL3, BDH1, BDKRB1, BET1, BEX3, BFSP1, BHLHE40, BICRA, BIRC5, BMAL2, BMPR2, BPHL, BTG1, BTRC, BUB1B, BZW2, C11orf24, C11orf52, C14orf93, C1QL1, C1QTNF2, C1RL, C1orf21, CA12, CA14, CA4, CABLES1, CACNB2, CALCOCO2, CALM3, CAMK1D, CAP2, CAPN3, CAPS, CAT, CBS, CBX5, CCDC107, CCDC28B, CCDC69, CCDC80, CCDC85B, CCL2, CCNB2, CCND1, CCND3, CCNG2, CCNJL, CCNL2, CD248, CD302, CD44, CD52, CD55, CD82, CDADC1, CDC42, CDC42EP4, CDC45, CDC6, CDC7, CDCA2, CDCA3, CDCA5, CDCA8, CDH11, CDH6, CDIN1, CDKN1A, CDKN1C, CDKN2B, CDKN3, CDT1, CEACAM19, CEBPB, CEBPD, CELF2, CEMIP, CEMIP2, CENATAC, CENPF, CENPO, CENPP, CENPU, CENPW, CEP126, CEP55, CEP95, CFAP184, CFAP45, CFAP70, CFH, CFHR1, CHCHD10, CHEK2, CHI3L2, CHKA, CHRDL2, CHRM2, CHRM3, CHRNA5, CHST15, CHST6, CIART, CIC, CIT, CITED4, CKAP2, CKS1B, CLDN11, CLEC2D, CLIC4, CLIP4, CLN3, CLTCL1, CMTM3, CMTM6, CMTM7, CMTM8, CMTR1, CNN3, CNTNAP1, CNTROB, COL11A1, COL13A1, COL14A1, COL17A1, COL7A1, COL8A1, COLEC12, COPRS, COQ8A, CORO1A, CORO2B, CORO6, CRABP2, CRACD, CREB5, CRISPLD2, CROT, CRY2, CRYAB, CRYGS, CRYZ, CSGALNACT1, CSGALNACT2, CSPG4, CTPS1, CUTA, CUTC, CUX1, CXADR, CXCL12, CXCL14, CYB5A, CYYR1, DAAM1, DAAM2, DAB2IP, DACT1, DBP, DCBLD2, DCHS1, DCLK2, DCUN1D1, DDIT4, DEPDC1, DEPDC4, DEPP1, DERA, DES, DHCR24, DHRS1, DIAPH1, DIDO1, DIRAS3, DISC1, DISP2, DLGAP5, DMD, DMTF1, DNAH7, DNAI3, DNAJA4, DNAJB12, DNAJB4, DNAJB5, DOCK11, DOK1, DOK6, DPF3, DPYSL2, DPYSL3, DRAM2, DRAP1, DRC10, DRC8, DRP2, DSTN, DTL, DTWD1, DUSP1, DUSP10, DUSP14, DUSP5, DUSP6, E2F1, E2F2, E2F7, EDEM2, EEIG2, EFHD2, EFNA4, EGFL8, EGFR, EGR1, EGR3, ELAPOR2, EMCN, EMILIN2, ENC1, ENG, ENKD1, ENO3, EPB41L4B, EPHA4, EPHB2, EPHB6, EPHX1, ERP27, ERRFI1, ESM1, ETFDH, ETS2, EXO1, EXOC7, EZH1, EZH2, F11R, FABP5, FADS3, FAM107A, FAM117A, FAM120C, FAM156A, FAM161B, FAM171B, FAM177A1, FAM20C, FAM89A, FANCC, FANCG, FBXO32, FEN1, FERMT2, FEZ1, FGF1, FGF13, FGF2, FGF7, FHL1, FHOD3, FIRRM, FKBP5, FLNA, FLNB, FLRT2, FLT1, FMO3, FNDC4, FOXO3, FOXQ1, FPR1, FRMD4A, FRMD5, FST, FSTL1, FSTL3, FTH1, FUBP1, FUOM, FXYD5, FYCO1, FYRD1, FZD2, FZD5, FZD6, GABPB2, GABRB1, GABRE, GADD45B, GALE, GALK2, GALM, GALNT1, GALNT15, GALNT5, GAP43, GARIN1B, GARRE1, GAS7, GASK1B, GATA6, GBE1, GBP3, GCA, GCHFR, GCLC, GCLM, GDF11, GDF15, GEM, GEMIN8, GFPT2, GGN, GGT5, GGT7, GINS2, GLCCI1, GLCE, GLIPR1, GLIS1, GLIS3, GLS, GLUL, GMPPB, GMPR, GNG11, GNG12, GNG2, GOLPH3, GPC4, GPER1, GPM6B, GPR20, GPR37, GPRASP1, GPRASP2, GPX7, GRAMD2B, GREM2, GRIA3, GRK5, GRP, GSDMB, GSG1, GSKIP, GSR, GTSE1, GUK1, GUSB, GZF1, H3C4, HACD2, HAS2, HBEGF, HDAC7, HDHD5, HEBP1, HES1, HGF, HHAT, HIF1A, HINT3, HIP1R, HMMR, HMOX1, HNRNPA3, HPS3, HPS5, HRH1, HS1BP3, HS3ST1, HSD17B1, HSD17B11, HYI, ID3, IDH2, IER2, IER3, IER5L, IFI30, IFI44, IFIT1, IFIT5, IFITM1, IFITM3, IFNGR1, IFRD1, IFT140, IGF2, IGSF9, IL13RA1, IL1R1, IL27RA, IL32, IL6, IL6R, IL7, IMMP2L, IMPA2, INHBA, INHBB, INPP5D, INSR, INTS4, IRAK1, IRS2, IRX3, ISOC2, ITGA10, ITGA5, ITGB3, ITGBL1, ITPK1, ITPKA, ITPR1, ITPRIP, ITSN1, IVNS1ABP, IZUMO4, JADE1, JAG1, JAGN1, JPH2, JUN, JUNB, KANK1, KAT2A, KAZALD1, KCNB1, KCNC1, KCNE1, KCNK1, KCNMB4, KCNN4, KCTD15, KCTD16, KDELR3, KHDRBS1, KHDRBS3, KIAA1217, KIAA1755, KIF18A, KIF22, KIF23, KIF2C, KIF4A, KIFBP, KIFC1, KITLG, KLF13, KLF15, KLF5, KLF9, KLHDC9, KLHL21, KLHL23, KLHL24, KRT15, KRT18, KRT19, KRT8, KRTAP1-3, KRTAP1-5, L3HYPDH, L3MBTL2, LACTB, LAMB3, LAMC2, LAMP5, LARP4, LAT, LAYN, LDB2, LDLR, LGR4, LHFPL2, LIF, LIFR, LIG1, LIMK2, LMCD1, LMNA, LMO4, LMOD1, LNX2, LOXL2, LOXL3, LPXN, LRATD1, LRIG1, LRRC17, LRRC20, LRRC32, LRRK2, LSAMP, LSP1, LTBP2, LTC4S, LTV1, LUC7L3, LUM, LURAP1L, LXN, LY96, LYRM4, LZIC, LZTS1, MAGED2, MALL, MANEAL, MAOA, MAP2K6, MAP3K12, MAP3K8, MAP4K3, MAP6, MAST2, MBOAT2, MBP, MC1R, MCC, MCL1, MEA1, MED30, MEF2A, MEF2C, MELK, MET, METTL13, METTL21A, MFAP2, MFGE8, MGLL, MICAL2, MICALL2, MIS18A, MKNK2, MLXIP, MLYCD, MMD, MMP15, MMP16, MMP28, MOB3C, MOCS1, MORF4L2, MOSPD2, MOV10, MPDU1, MPLKIP, MPP1, MPP3, MPP4, MREG, MRM1, MRPL44, MSI2, MSRA, MT1F, MTERF2, MTHFD1L, MTHFD2, MTMR11, MTMR12, MX1, MXD4, MXI1, MXRA5, MYB, MYC, MYCBPAP, MYL6B, MYO10, MYO19, MYO1E, MYOC, MYOM1, NAA16, NAAA, NAB1, NAB2, NABP1, NAMPT, NANOS1, NAP1L1, NAP1L3, NAP1L5, NASP, NAV2, NCALD, NCAPH, NCEH1, NCKAP5, NCOR2, NDC80, NDUFAF3, NECTIN1, NEDD9, NEFH, NEIL1, NEK3, NES, NETO2, NEXN, NFE2, NFE2L2, NFE2L3, NFIL3, NFKBIA, NFYB, NGEF, NGF, NHERF1, NID1, NIPSNAP1, NKX3-1, NLRP1, NMB, NME5, NMT1, NMT2, NOP56, NPAS2, NPFF, NPHP1, NPL, NPM3, NR3C1, NR4A1, NRCAM, NREP, NRM, NRN1L, NRP2, NSMF, NT5DC3, NTN1, NTRK3, NUDT4, NUF2, NXPH3, OAF, OAS3, ODAD2, OGDHL, OLFML2A, OMD, OPN3, OR51E2, ORAI2, ORMDL1, OSER1, OSTC, OVGP1, P3H3, PAFAH1B3, PAG1, PALM2AKAP2, PAN2, PANK1, PAQR6, PARP2, PBK, PCDH10, PCDH19, PCDHB14, PCGF5, PCLAF, PCNA, PCP4, PCYT2, PDE4B, PDE4DIP, PDGFC, PDGFRL, PDIA5, PDK4, PDZD11, PELI2, PER1, PER2, PER3, PEX11B, PGD, PGM2L1, PHACTR2, PHGDH, PHKA1, PHLDA1, PHYH, PIEZO2, PIGG, PIGH, PIGZ, PIK3R1, PILRA, PILRB, PIM1, PIMREG, PIR, PITPNC1, PITPNM2, PKIA, PKIB, PKMYT1, PKP3, PLA2G4B, PLAGL1, PLAT, PLCB4, PLCD4, PLCE1, PLCG1, PLCL2, PLEKHA4, PLEKHF1, PLEKHG3, PLEKHH2, PLEKHO2, PLIN2, PLIN3, PLK1, PLPBP, PLS3, PLXNB1, PM20D2, PMAIP1, PMP22, PNMA2, PNPLA2, PNRC1, POLR1B, POLR1D, POLR3GL, PPFIBP1, PPFIBP2, PPIL6, PPL, PPM1B, PPM1H, PPP1CB, PPP1R14B, PPP1R1C, PPP2R2B, PPP2R3C, PPP3CA, PPP4R4, PRAF2, PRKAG2, PRKG1, PRMT2, PROS1, PROSER2, PRSS23, PRSS35, PRUNE2, PSD4, PSME2, PTGFR, PTGR1, PTHLH, PTK2B, PTPN2, PTPRF, PTPRG, PTTG1, PTX3, PXDC1, PXDN, PXK, PXYLP1, PYCR1, PYCR3, PYGL, QKI, QPRT, RAB11FIP1, RAB11FIP3, RAB11FIP4, RAB15, RAB30, RAB3A, RAB3B, RAB3D, RAB42, RAB7B, RAD51, RAD54L, RAF1, RAI2, RANBP9, RAP2B, RARB, RASD1, RASGRP2, RASL10B, RASL11A, RASL11B, RASSF4, RBBP6, RBFOX2, RBL2, RBM24, RBM7, RBP1, RBPJ, RCBTB2, RCC1, RDH10, RDH5, RECQL4, RELB, REV3L, RFX2, RGCC, RGMA, RGMB, RGS11, RGS16, RGS2, RGS3, RGS4, RGS9BP, RHBDF1, RHOB, RHOF, RHOJ, RIN1, RIPOR2, RMI2, RNF112, RNF128, RNF144A, RNF34, ROBO1, ROPN1L, ROR1, RPGR, RPS6KA2, RPS6KA6, RRM2, RSPO2, RSRP1, RTL5, RTN2, RUNDC3B, RUNX1, RUSC2, S100A16, S100A2, S100A4, S100A6, SAA1, SAA2, SACK1D, SAMD11, SAMD3, SAMD9L, SAMHD1, SAP30BP, SAPCD2, SAT1, SCFD2, SCG2, SCN9A, SDC1, SDC2, SDC4, SEC13, SEC24D, SECTM1, SELENBP1, SEMA3D, SEPTIN11, SEPTIN4, SERINC5, SERPINA3, SERPINB9, SERPING1, SERTAD1, SERTAD4, SESN2, SETBP1, SETMAR, SFR1, SH3BGRL3, SH3GL1, SH3PXD2B, SH3RF1, SH3RF2, SHC4, SHISAL1, SIMC1, SINHCAF, SIRPA, SKA2, SKA3, SLC19A2, SLC1A5, SLC20A1, SLC22A23, SLC22A4, SLC25A27, SLC25A28, SLC26A4, SLC26A6, SLC2A12, SLC2A4RG, SLC38A12, SLC39A14, SLC3A2, SLC44A1, SLC4A11, SLC6A8, SLC7A11, SLC7A14, SLC7A5, SLC9A7, SLFN11, SMAD3, SMARCD2, SMC4, SMCO4, SMIM43, SMOC2, SMPDL3A, SMURF2, SNAI1, SNX25, SNX8, SOCS2, SOCS5, SOCS6, SORBS1, SORBS2, SORL1, SORT1, SOST, SOX13, SOX5, SPAG5, SPARCL1, SPC25, SPCS3, SPINT2, SPOCD1, SPRYD7, SPSB3, SPTLC2, SPTLC3, SQOR, SREBF1, SRGAP1, SSB, SSBP3, SSPN, ST3GAL5, ST8SIA5, STARD13, STC1, STEAP1, STIM2, STMN2, STMN3, STOM, STOML1, STON1, STRADB, STX7, SULT1A4, SUN2, SUOX, SUSD2, SVEP1, SVIL, SWAP70, SYNE2, SYNJ1, SYNM, SYNPO2, SYT1, SYT12, TACC1, TACC3, TAFA5, TAGLN, TAGLN3, TALDO1, TANC2, TAX1BP1, TBC1D10A, TBC1D12, TBC1D2B, TBC1D3, TBC1D9, TBPL1, TBX19, TBXA2R, TBXAS1, TCEA3, TCEAL1, TCEAL3, TCEAL4, TCEAL5, TCEAL6, TCEAL9, TCF12, TCF4, TEAD3, TEDC2, TENM4, TENT5B, TENT5C, TEX2, TFE3, TFEB, TG, TGFB2, TGFBR1, THBS1, THBS2, THEM6, THSD1, THUMPD2, THY1, TIMP4, TJP2, TK1, TKT, TLE2, TLE4, TLR4, TM2D1, TMCC2, TMEFF2, TMEM130, TMEM150A, TMEM158, TMEM200A, TMEM217, TMEM237, TMEM245, TMEM268, TMEM35A, TMEM47, TMEM51, TMOD2, TMT1A, TMTC1, TNC, TNFAIP8, TNFRSF11B, TNFRSF21, TNFSF13B, TNRC6A, TNS1, TNS2, TOB1, TOM1L1, TOM1L2, TOMM40L, TOX2, TPD52L1, TPRA1, TRAF1, TRAF4, TRAIP, TRIM56, TRPC3, TRPC4, TRPV2, TSC22D1, TSC22D3, TSEN2, TSLP, TSNAXIP1, TSPAN13, TSPAN4, TTC21A, TTC3, TTC32, TTC7B, TUBA1B, TUBA1C, TUBA4A, TUBB2A, TUBB2B, TUBB3, TUBB4B, TUBB6, TUBE1, TUBG1, TWNK, TXNDC16, TXNIP, TXNRD1, TYMS, UACA, UBALD2, UBE2C, UBE2H, UBR3, UCHL3, UGP2, UHRF1, ULBP2, ULK2, UROD, USP33, USP34, USP53, VAMP4, VCAM1, VCAN, VDR, VEGFA, VLDLR, VSNL1, WARS1, WASF3, WBP1L, WDFY2, WDHD1, WDR90, WHAMM, WNT5A, WWOX, WWTR1, XAF1, YKT6, YPEL2, ZBED2, ZBTB16, ZBTB47, ZCWPW1, ZFAND5, ZFP36, ZFP69B, ZHX3, ZMYM3, ZMYND15, ZNF354B, ZNF395, ZNF468, ZNF485, ZNF746

Column: 1755-8794-2-58-S1.xls-TM-93-Unique_to_FA_1
Genes (1425): AAAS, AASDH, AASDHPPT, ABCB4, ABCB6, ABCB7, ABCB8, ABCC9, ABCD1, ABHD4, ABI1, ABL1, ACADM, ACAP2, ACAT1, ACBD5, ACTB, ACTR2, ACYP2, ADAM9, ADAMTS3, ADAMTS7, ADD1, ADGRL1, ADORA1, ADRM1, AFF4, AFTPH, AGAP1, AGGF1, AHCTF1, AHNAK, AIFM2, AKAP12, AKAP13, AKT3, ALAD, ALDH16A1, ALKBH4, ALKBH8, ALMS1, ALPK1, ANGPTL2, ANKIB1, ANKK1, ANKRD11, ANKRD12, ANKRD16, ANKRD17, ANKRD26, ANP32D, ANP32E, ANTXR1, ANXA2, ANXA7, AP1M1, AP2A1, AP2M1, AP3D1, AP3M2, APH1A, APIP, APOL4, APPL1, ARAF, ARAP3, ARHGAP28, ARHGAP33, ARHGAP5, ARHGDIA, ARHGEF3, ARIH1, ARL13B, ARL14EP, ARL5A, ARL6IP1, ARL8B, ARMC8, ARNT, ARRB1, ARRDC1, ARVCF, ASB2, ASCC3, ASH1L, ASL, ASPH, ASRGL1, ASXL2, ATF7, ATF7IP, ATG7, ATMIN, ATN1, ATOSA, ATP11C, ATP5F1D, ATP6V1A, ATP8B2, ATRX, AUTS2, B3GALNT2, B4GALT5, BAG5, BAGE, BAIAP2, BAIAP2L2, BANP, BAX, BBS4, BBS5, BBX, BCAM, BCAT2, BCL10, BCL2, BCL2L1, BCLAF1, BCORL1, BDKRB2, BDP1, BGLAP, BHLHE41, BICD2, BIVM, BLOC1S1, BLOC1S6, BLTP1, BMP1, BMP2K, BNC2, BNIP3L, BOD1L1, BOK, BPNT1, BPTF, BRCC3, BRD3, BRD4, BRWD1, BSG, BTBD7, BUB3, C1QTNF7, C1orf35, C20orf96, C22orf23, C2CD5, C3AR1, C5orf24, CA5B, CABIN1, CACNA1C, CACNA1G, CALCOCO1, CAMK2N2, CAMKK2, CAPNS1, CAPRIN2, CAPS, CASKIN1, CASP3, CASP7, CAVIN1, CBR1, CBX1, CBX5, CC2D2B, CCDC125, CCDC171, CCDC186, CCDC191, CCDC50, CCDC59, CCDC74B, CCDC88A, CCDC88C, CCDC91, CCND2, CCNH, CCNI, CCNL1, CCNY, CD46, CD79A, CDC40, CDC42BPA, CDC73, CDK11B, CDK16, CDK2AP2, CDKL2, CDKN1B, CDV3, CEACAM19, CENPC, CENPO, CENPT, CENPW, CEP162, CEP250, CEP290, CEP43, CEP57, CEP63, CEP68, CEP97, CERK, CES2, CFI, CFL1, CGNL1, CHD8, CHD9, CHMP2B, CHMP4A, CHN1, CHRAC1, CHST14, CHST7, CIB2, CIBAR1, CINP, CISH, CKAP2L, CLDND1, CLEC16A, CLIC5, CLIP1, CLN3, CLN8, CLTB, CMAS, CMIP, CMYA5, CNN2, CNOT2, CNST, CNTLN, CNTNAP2, COG3, COL10A1, COL1A1, COL4A4, COL4A6, COL6A2, COMMD2, COPE, COX11, CRAMP1, CRBN, CRCP, CREB1, CREG1, CROT, CRTC2, CRY1, CRY2, CRYBG3, CSDC2, CSNK1G1, CSNK1G2, CSPP1, CSRNP1, CST3, CSTB, CTCF, CTR9, CTSC, CTSD, CTTNBP2NL, CUEDC2, CXCL1, CXCL3, CXXC5, CYB561, CYB5B, CYB5R3, CYBRD1, CYCS, CYP1A2, CYP4F2, CYTH2, DACT1, DAPK1, DAPK2, DBP, DCAF10, DCAF7, DCUN1D5, DCXR, DDA1, DDX18, DDX24, DDX27, DDX3X, DDX52, DDX55, DENND2A, DENND2C, DENND4A, DEPDC7, DGCR8, DHFR, DHRS1, DHX37, DIAPH3, DICER1, DIMT1, DIP2C, DIPK2A, DLG2, DLGAP4, DMAC2L, DMKN, DMPK, DNAAF4, DNAJB14, DNAJB9, DNAJC13, DNAJC14, DNAJC21, DNAJC3, DNAJC4, DNAJC9, DOCK7, DORIP1, DPF2, DPM3, DRC11, DST, DSTYK, DYNC1LI2, DYRK2, DZIP3, EBP, EDEM2, EDIL3, EDN1, EEF1D, EHBP1, EHMT2, EID1, EIF2A, EIF3A, EIF4A1, EIF4B, EIF4EBP1, EIF4G3, EIF5A, EIF5A2, ELAC1, ELF4, EML4, EMP2, EMSY, EN2, ENOX2, ENTPD6, EP300, EP400, EPC1, EPHA4, EPRS1, EPS8, ERAL1, ERBIN, ERC1, ERCC6L2, ERG28, ERGIC1, ERGIC3, ERI3, ERLIN1, ERLIN2, ERMARD, ERP29, ESF1, ESRRA, ETFB, EVX1, EWSR1, EXOC5, EXOSC5, EXOSC6, F2RL2, FAAP20, FADS1, FADS2, FAF1, FAM110B, FAM120A, FAM131C, FAM13B, FAM161B, FAM171B, FAM53B, FAM91A1, FANCC, FANCM, FASTKD1, FBF1, FBXL12, FBXL17, FBXL2, FBXL6, FBXO11, FBXO34, FBXO38, FBXO9, FBXW4, FCHO2, FES, FGF18, FGFR1, FGFRL1, FHIP2A, FHIT, FICD, FLNC, FLRT3, FLYWCH1, FMR1, FN3KRP, FNBP1L, FOXO1, FOXP1, FOXP4, FPGS, FRA10AC1, FRRS1L, FRYL, FRZB, FSCN1, FUBP3, FUT6, FXR2, FYN, GABPA, GALC, GALK2, GALNT11, GAN, GAPVD1, GART, GATA2, GATAD1, GBE1, GCC2, GCK, GCNA, GDE1, GDI1, GDPD2, GDPD5, GEMIN5, GFOD2, GGNBP2, GGT6, GIT2, GLG1, GLI1, GLI3, GLRX, GLRX2, GMCL1, GMEB1, GNB1, GNB2, GNL3L, GNPNAT1, GNPTAB, GOLGA2, GOLGA3, GOLGA4, GOLM2, GOSR1, GPAM, GPATCH1, GPATCH11, GPATCH4, GPR107, GPR153, GPR155, GPR78, GPRASP3, GRB2, GRIN1, GRPEL2, GSK3B, GSTP1, GSTT2, GTF2H4, GTPBP2, GTPBP6, GTPBP8, H2BC21, H4C13, H4C3, H4C4, H4C5, H6PD, HABP4, HACD2, HAPLN3, HAUS6, HBA1, HDAC1, HDLBP, HECTD3, HECTD4, HERC2, HIPK1, HK2, HLTF, HM13, HMBS, HMGB1, HMGN5, HMOX1, HNRNPA3, HNRNPC, HPF1, HPS1, HRC, HS2ST1, HSD17B1, HSP90AA1, HSP90AB1, HSP90B1, HSPB6, HSPD1, HTATSF1, HUWE1, HYLS1, ICE2, IDUA, IFIT2, IFT80, IL13RA1, IL17RA, ILDR1, ILKAP, ILRUN, ING3, INPP5A, IP6K2, IRF1, IRF2BP1, IRF2BPL, ISG20L2, ITCH, ITGA11, ITSN2, JAK1, JAM3, JDP2, JMJD1C, KANK2, KAT6A, KCNG1, KCNMA1, KCTD1, KCTD9, KDM1A, KDM4A, KDM5B, KHDRBS1, KIAA0319L, KIAA0930, KIAA1217, KIAA1614, KIDINS220, KIF16B, KIF1B, KIF26B, KIF3A, KIF3B, KIFC3, KIN, KIRREL1, KLC3, KLF13, KLHL20, KLHL42, KMT2A, KMT2C, KMT2E, KPNA2, KPNB1, KRAS, KRR1, LAMP2, LAPTM4B, LARP1, LARP7, LARS1, LATS2, LCE1D, LCE5A, LCMT1, LDB1, LDHA, LEPROT, LHFPL4, LIAS, LIMS1, LIN37, LIPA, LITAF, LOC102724197, LPCAT3, LPGAT1, LPP, LRP12, LRP3, LRRC37B, LSG1, LSP1, LYN, LYRM4, LZIC, LZTR1, MACF1, MACO1, MACROD1, MACROD2, MACROH2A1, MACROH2A2, MAGED2, MAK16, MAMLD1, MAN1C1, MAN2A1, MAN2A2, MANSC1, MAP2K6, MAP3K13, MAP9, MAPDA, MAPK9, MAPKBP1, MAPRE1, MARCHF2, MAT2B, MAU2, MAZ, MBD1, MBD2, MCCC2, MCM8, MDGA1, MDM4, MED1, MED13, MEF2D, MEGF8, MEIS3, METAP1, METTL22, METTL8, MFGE8, MFN1, MGA, MGAT2, MGME1, MIA2, MIB1, MIB2, MICU3, MIEF1, MIER1, MIF, MIGA1, MIMS2, MINDY2, MINPP1, MIS18A, MIS18BP1, MLEC, MLLT10, MLX, MMP19, MMUT, MNS1, MNT, MOGS, MORN2, MPC2, MPDZ, MPHOSPH10, MPHOSPH8, MPRIP, MRPL3, MRPL4, MRPS11, MSH3, MT1A, MT1E, MT1G, MT1H, MT1X, MT2A, MT3, MTCL2, MTF1, MTFR1, MTHFR, MTHFSD, MTMR4, MTR, MTRR, MXD1, MYBBP1A, MYBL1, MYH10, MYLIP, MYO1C, MYOF, NAA16, NAA35, NAP1L3, NAPG, NAPRT, NARF, NBPF11, NBPF14, NBPF15, NBPF3, NCBP3, NCK1, NCOA3, NCOA6, NDE1, NDFIP1, NDOR1, NECAB1, NECTIN3, NEDD4, NEK1, NEMF, NFAT5, NFATC2IP, NFATC3, NFIX, NFX1, NIBAN2, NIPBL, NIPSNAP1, NIT1, NKTR, NLGN1, NLK, NMI, NOL8, NOP16, NOP58, NOTCH2, NPAS3, NPAT, NPC1, NPEPL1, NPEPPS, NPR1, NR1H2, NR2C2, NR2F2, NRXN3, NSA2, NSD3, NT5DC2, NTMT1, NUBPL, NUCKS1, NUCLEOLIN, OAZ2, OBI1, OGDH, OGDHL, OGN, OIP5, OLFML2B, ORAI1, ORC6, ORMDL1, OSBPL8, OSMR, OTUD4, OTUD7B, OXNAD1, OXR1, OXSR1, PA2G4, PABPC1, PACS1, PAIP2, PALLD, PALS1, PANK1, PAPOLA, PAQR8, PARD3B, PARP14, PARP9, PATJ, PAWR, PBLD, PBRM1, PCGF1, PCM1, PDCD6IP, PDCD7, PDE1A, PDE4B, PDE4C, PDE5A, PDGFRA, PDLIM5, PDLIM7, PDP1, PDPK1, PDS5B, PDXK, PDZD8, PFN1, PFN4, PGAM5, PGAP4, PGBD4, PGLS, PHC2, PHC3, PHIP, PHTF2, PIANP, PIAS1, PIBF1, PIERCE2, PIGT, PILRA, PIM3, PIP4K2A, PIP5K1A, PIP5K1C, PITX1, PKN2, PLA2G4C, PLA2G6, PLCB1, PLD3, PLEKHA1, PLEKHA5, PLEKHB2, PLGLB2, PLXNA1, PLXND1, PMPCA, PNISR, PNPLA8, POC1A, POFUT2, POGZ, POLD4, POLE4, POLK, POLR1G, POLR3A, POM121, POMZP3, POP1, POR, PPFIBP2, PPIF, PPP1R12A, PPP1R3D, PPP2R5A, PPP4R2, PPP6R2, PPT2, PRAC1, PRDM5, PRDX1, PRELP, PRICKLE1, PRKAB2, PRKCI, PRKCSH, PRKD3, PRKDC, PRKG1, PRMT2, PRNP, PRPF4, PRPF40A, PRR11, PRR3, PRR7, PRRC2A, PRRC2C, PRSS12, PRXL2B, PRXL2C, PSAP, PSG6, PSMB2, PSMB3, PSMD1, PSME3, PSME3IP1, PSPC1, PTBP3, PTCH2, PTGER4, PTK2, PTMA, PTN, PTPN13, PTPN18, PTPRK, PTX3, PUM1, PUM3, PURA, PURG, PUS1, PUS7, PXN, PYGB, PYGO1, PYGO2, QKI, QPCT, QSOX1, QTRT1, R3HDM2, R3HDM4, RAB11FIP2, RAB11FIP3, RAB12, RAB1A, RAB21, RAB24, RAB28, RAB31, RAB39B, RAB42, RAB5A, RAB5IF, RAB6A, RAB8B, RAB9B, RABGAP1, RABL6, RAC1, RAD18, RAI14, RAMAC, RANBP2, RAP1A, RASA2, RASAL2, RAVER1, RAX2, RBAK, RBFOX2, RBM12, RBM14, RBM23, RBM25, RBM43, RBP1, RBSN, RC3H1, RCAN3, RCC2, RCL1, RCOR2, REEP3, REL, REST, REV1, REXO2, RFFL, RFX1, RFX7, RGL1, RGPD5, RGS12, RGS5, RHBDL1, RHOG, RHOQ, RIC8B, RIF1, RIMKLB, RIOK1, RIOX1, RIPOR1, RIPOR2, RNF10, RNF130, RNF216, RNF38, RNPEPL1, RNPS1, ROCK2, ROR1, RPL22, RPL22L1, RPL24, RPL29, RPL34, RPL9, RPRD1A, RPRD2, RPS14, RPS15A, RPS17, RPS18, RPS19BP1, RPS2, RPS6KA3, RRAGC, RSF1, RSRC1, RTL10, RTL8C, RTN1, RTN3, RUFY1, RUFY2, RUFY3, RUVBL1, RWDD1, RYBP, SACM1L, SAFB2, SAPCD1, SARNP, SAV1, SBF1, SBNO1, SC5D, SCAF11, SCAI, SCAMP1, SCARA3, SCD, SCP2, SDAD1, SEC63, SEH1L, SENP6, SEPTIN10, SEPTIN7, SERBP1, SERHL2, SERPINB8, SERPINE1, SESTD1, SETD2, SETD6, SF3A2, SF3B1, SFSWAP, SGO2, SH2D4A, SH3BP5, SH3PXD2A, SH3RF1, SHARPIN, SHB, SHOX, SHPRH, SIPA1L1, SIRT2, SKA2, SKI, SKIC3, SLC10A3, SLC15A3, SLC19A1, SLC25A1, SLC25A32, SLC25A33, SLC25A36, SLC26A1, SLC27A3, SLC30A4, SLC31A1, SLC31A2, SLC34A3, SLC35B3, SLC35D2, SLC35E1, SLC35E3, SLC3A2, SLC4A2, SLC7A4, SLU7, SLX4IP, SMAD1, SMAD5, SMAD9, SMAP1, SMARCC1, SMARCC2, SMC1A, SMG1, SMG6, SMU1, SMYD4, SMYD5, SNN, SNRK, SNRNP48, SNRPD2, SNX13, SNX27, SNX29, SON, SORD, SOX17, SP100, SP140, SPATA13, SPATA2, SPATA2L, SPATA6, SPDL1, SPESP1, SPPL2B, SPTBN1, SQLE, SQSTM1, SRC, SRM, SRP72, SRPX, SRRM1, SRRT, SRSF4, SRSF6, SRXN1, ST13, ST6GALNAC2, STAG2, STARD13, STEEP1, STK38, STK4, STOM, STRAP, STRN, STX18, STX6, STXBP6, STYXL1, SUDS3, SUMO1, SUMO2, SUPT16H, SUPV3L1, SUV39H2, SYNCRIP, SYNGR4, SYNJ2BP, SYT11, SYTL2, TACC1, TADA3, TAF2, TAF5L, TAF6, TANK, TAOK1, TAP2, TAPBP, TBC1D22A, TBCD, TBL1XR1, TBL3, TBP, TCEA3, TCF25, TCF7L1, TCIRG1, TDG, TEAD1, TENT4B, TERF1, TES, TET2, TFAP2A, TFB1M, TGFB2, TGFBRAP1, THAP1, THAP6, THOC7, TIFA, TIGD6, TIMM13, TIMM17B, TIMP3, TIPARP, TIPRL, TLN2, TMCC1, TMED2, TMEM107, TMEM108, TMEM14A, TMEM17, TMEM18, TMEM230, TMEM260, TMEM50B, TMEM87A, TMEM94, TMTC3, TNFRSF10C, TNIP1, TNK2, TNRC6A, TNRC6B, TNXB, TOMM20, TOPBP1, TOX, TPD52, TPM3, TPR, TPSG1, TRA2A, TRABD, TRAF2, TRAPPC9, TRIM2, TRIM33, TRIM34, TRIM38, TRIM46, TRIM52, TRIO, TRIP10, TRMT13, TRPM3, TRPM4, TSC22D4, TSHZ1, TSLIG1, TSLIG3A, TSLIG3C, TSNAX, TSPAN2, TSPAN9, TSPYL2, TTC14, TTC17, TUG1, TULP3, TWNK, TXLNG, TXN, TXNDC12, TYW1, TYW3, UBA1, UBAC2, UBC, UBE2G2, UBE2N, UBE2O, UBE2Q2, UBE2W, UBE2Z, UBE4B, UBL7, UBR1, UBTF, UBXN4, UCHL1, UCP3, UFL1, UFM1, UGGT2, UNC13B, UQCC2, UQCRC1, URB2, URI1, USE1, USP13, USP21, USP28, USP34, USP35, USP4, USP40, USP42, USP48, USP5, USP51, UTP14A, UTP20, UTP3, VAC14, VAMP1, VAMP3, VANGL1, VARS2, VASP, VEZF1, VHL, VILL, VPS13A, VPS13B, VPS25, VPS29, VPS72, VRK3, VTN, WAC, WASF2, WASHC2C, WASHC4, WDFY1, WDR12, WDR36, WDR45, WDR81, WDR82, WHAMM, WHR1, WHRN, WIPI2, WRN, WTAP, WWC1, WWC2, XIAP, XPO7, YIPF3, YIPF5, YPEL2, YTHDC2, YWHAE, YY1, ZBED3, ZBTB14, ZBTB17, ZBTB21, ZBTB4, ZBTB43, ZBTB7A, ZBTB8A, ZC3H13, ZC3H7A, ZC3HC1, ZCCHC14, ZCCHC17, ZCCHC2, ZCCHC7, ZDHHC17, ZDHHC21, ZEB1, ZFC3H1, ZFP90, ZFR, ZFX, ZFYVE21, ZFYVE28, ZKSCAN1, ZMAT1, ZMAT3, ZMYM2, ZNF100, ZNF12, ZNF132, ZNF142, ZNF148, ZNF205, ZNF234, ZNF236, ZNF24, ZNF268, ZNF283, ZNF292, ZNF318, ZNF326, ZNF331, ZNF35, ZNF358, ZNF417, ZNF420, ZNF428, ZNF462, ZNF548, ZNF575, ZNF579, ZNF580, ZNF585A, ZNF587, ZNF609, ZNF644, ZNF658, ZNF667, ZNF675, ZNF681, ZNF689, ZNF696, ZNF704, ZNF709, ZNF839, ZNF85, ZNF91, ZNRF1, ZNRF3, ZRANB1, ZRANB2, ZSCAN10, ZXDC, ZYG11B, ZYX

Column: 1755-8794-2-58-S1.xls-TM-93-Unique_to_TAA_1
Genes (391): ABAT, ABCC5, ABHD2, ABITRAM, ABTB3, ACAD10, ACAP3, ACOT2, ADAMTS6, ADAMTSL5, ADAT1, ADK, AFAP1, AGMAT, AGT, AHNAK, AK3, AKAP7, AKR1C1, ALDH2, ALDH3B1, ALKBH6, ANG, ANGPT1, ANKRD13D, AP1S3, ARHGAP31, ARHGEF10, ARHGEF28, ARL1, ASB1, ATAD3A, ATF3, AXL, B3GALT4, B4GALT7, BCAN, BEX2, BHLHE40, C11orf24, C14orf93, C1QTNF5, CALM3, CALR, CAMK2N1, CARD10, CCDC28B, CCDC9, CCND1, CD276, CDC25A, CDC5L, CDH13, CDH18, CDKL1, CENPK, CEP20, CERS6, CFHR3, CFLAR, CHCHD4, CHST6, CHTF18, CILK1, CILP, CLDN3, CLIP2, CLSTN3, CMKLR1, CNTROB, COL5A2, COLEC12, CRBN, CRIP2, CRYAB, CUEDC1, CYB5A, CYYR1, DAW1, DBNL, DDX41, DGKA, DGLUCY, DIPK1B, DMD, DNAAF9, DNAI3, DOCK10, DOCK4, DONSON, DPF3, DPP4, DRC10, DSE, DUSP2, DUSP6, EDARADD, EDNRA, EIF4E3, EIF5A, EMP3, ENC1, ENG, EPG5, EPHA2, EPS8L2, ETF1, ETHE1, ETV4, ETV5, EXOC7, FABP5, FANK1, FBLIM1, FBXO42, FGF2, FHOD1, FOSL1, FOXO4, FRMD4A, FSIP1, FZD7, GABARAPL1, GALE, GALNT10, GDF5, GGN, GLIS3, GLO1, GMIP, GMPPB, GMPS, GNG2, GNPNAT1, GOLT1B, GPAA1, GPR161, GSS, H1-1, HBEGF, HGS, HHIP, HIBADH, HLA-DPB1, HMCN1, HNRNPU, HRAS, ID4, IDH2, IFITM3, IFNE, IGF2BP3, IKBKB, ILF3, INA, ISCA2, ITGA7, JUNB, JUP, KANK1, KCNJ8, KCNMB1, KCTD16, KIF18A, KLF2, KRT15, KRT8, KTN1, LAMA4, LAT2, LGALS1, LMOD1, LOX, LRMDA, MAGEH1, MAN1B1, MAP1LC3A, MAP9, MARCHF4, MBOAT7, MC1R, ME3, MED22, MED25, MED8, METRNL, MFAP2, MFSD12, MMP2, MMP28, MMRN2, MORC4, MPDU1, MPP4, MSANTD3, MTERF4, MTHFD1L, MXRA8, MYB, MYCBPAP, MYO18A, MYRF, NACC1, NASP, NCEH1, NFKB2, NOB1, NOD1, NOG, NRSN2, NT5E, NXPH3, ODAD2, OLAH, OR5V1, P2RX2, P3H1, P4HA3, PAFAH1B3, PCDHB7, PCDHGA7, PCGF5, PCMTD1, PCSK7, PCYOX1, PDE1C, PDP2, PEX11A, PFAS, PGAM1, PGAP1, PHLDA2, PHYHD1, PIM1, PIP4P2, PKM, PLA2G4A, PLAU, PLAUR, PLEKHA2, PLG, PLXNB2, PNKP, PPFIA4, PPP1R14A, PRDM11, PRRG1, PTBP2, PTGS2, PTP4A2, PTPRF, PTPRG, PXDN, PYCR1, QTRT2, RAB11FIP1, RAB4A, RARG, RASL11A, RASSF4, RAVER2, RBFOX1, RBM15, RCN3, REV3L, RGS11, RGS4, RHBDL2, RHOBTB3, RIF1, RND3, RSPO2, RTKN2, RTN4, RUSF1, RXRA, S100A11, SAMD11, SAPCD2, SAYSD1, SCHIP1, SDC3, SDC4, SEC22C, SEC24D, SEC61A1, SEMA3A, SERINC5, SGCD, SH3BP2, SHC1, SINHCAF, SLC17A5, SLC25A16, SLC2A13, SLC2A4RG, SLC30A3, SLC35H1, SLC40A1, SLC41A2, SLC4A1, SLC6A19, SLC75A1, SLC7A1, SLX9, SMC3, SMPDL3A, SNCA, SNRPA1, SNX25, SOX8, SPG7, SPHK1, SPOP, SPRY4, SPSB1, SPTAN1, SPTLC3, STAMBPL1, STARD3, STAT1, STEAP3, STIM1, STK10, STOML1, SUOX, SYNE2, SYNJ2, SYNPO2, TAPBP, TBC1D1, TBC1D12, TBX2, TCEAL2, TEDC2, TEP1, TFPI, TGM2, TLE1, TLN2, TM4SF4, TMEM131L, TMEM171, TMEM217, TMEM38A, TMEM44, TMEM63B, TMEM87B, TMIE, TMSB4X, TMT1A, TNFRSF12A, TNS1, TNXB, TOMM34, TPK1, TRIOBP, TRPV4, TSPAN4, TTYH1, TUBA1A, TUBA1B, TUBA1C, TUBB, TUBB2A, TUFT1, UBE2E1, UBE3B, ULBP2, USP33, USP53, USP6NL, VEGFA, VEZT, VGLL3, VPS37B, VWA1, WBP1, XBP1, YARS1, YIPF2, YPEL2, YWHAZ, ZBTB34, ZC3H7B, ZFYVE9, ZNF135, ZNF277, ZNF615, ZNF746, ZNHIT6
